Paper: PMC9278650 (part 1 of 4)
Source: Rummagene, which extracts columns of genes from supplementary tables. Genes are given as human symbols even where the study used another organism, and not in the table's order.

Column: fcvm-09-900810.nxml--Key_TF
Caption: 17 significantly correlated lncRNA–mRNA pairs containing 11 ARVC hub genes and 17 corresponding miR-clusters (**Table 4**)  Significantly correlated and overlapped lncRNA-mRNA pairs with overlapped miRNAsCOL12A1§COL14A1§COL16A1§COL1A1COL4A1FN1LEPRE1LOXLUMPOSTNTGFB2§
Genes (14): GATA1, ETS1, NFKB1, RFXANK, RFX1, RFXAP, SPI1, CIITA, RELA, ELF1, IRF8, STAT1, HDAC1, RFX5

Column: fcvm-09-900810.nxml--mRNA; Data_Sheet_1.XLSX-lncRNA-miRNA-mRNA-gene
Genes (11): COL16A1, LUM, COL12A1, COL1A1, TGFB2, COL14A1, P3H1, FN1, COL4A1, LOX, POSTN

Column: Data_Sheet_1.XLSX-genes_in_lightcyan_module-lightcyan
Caption: 1, discovering 26 gene modules (Figure 1A, genes in each module were listed in **Supplementary-Data-Sheets.Xlsx**)  Click here for additional data file
Genes (236): APAF1, BRCA2, SLC39A10, TRIL, DPT, TGFBI, PHACTR2, CASP8, TMEM45A, TBCEL, SPTLC2, LUM, PLPPR4, MGP, ZHX1, ARRDC3, XRCC4, DCTD, TCF4, S100A4, L3MBTL3, BMX, CEP89, CFB, SH3BGRL, COL24A1, GASK1B, TMEM87B, VAV3, ELAPOR2, UBE2J1, EPHA3, GDAP1, DDAH2, PI4K2B, ZFP90, AOAH, ACAP2, ANKAR, ATP2B1, FANCD2, MIS18BP1, PRIMPOL, TMEM135, SLC37A3, ANXA4, RAB23, ZCCHC7, BHLHE22, PRCP, TBC1D12, CASP12, FUT8, CREBL2, SLC39A6, ANO6, LAMA4, GORAB, NT5E, PLA2G4A, WDR11, IFT88, IL10RB, HENMT1, CMKLR2, GOLM2, PTMA, ECT2L, EVI2A, PI16, ESR1, AKAP12, AKAP10, SCLT1, PCOLCE2, SLCO4C1, POLN, MED12L, CMTM3, ANGPTL5, CYP19A1, BTBD10, ZNF766, GLIPR1, PHF14, PRR15, TMOD3, TMSB4X, PRDM1, WDR54, LCA5, MIB1, EPB41L2, HACD2, PRKD3, MECOM, ZFP62, FAXDC2, DUSP6, SWT1, CCDC191, SDC2, ECM2, CFAP97, HNRNPA1L2, VPS4B, PTGFR, PAPSS1, CASP4, IL33, DCN, EVI5, KRABD4, MINDY3, IFT80, LRRC17, TEX9, GLDN, TCF21, ZNF117, STK17B, HMCN1, ADAM10, CFH, CTSK, ANXA2, GNB4, SHTN1, MYOT, MAP7D3, NAB1, DPY19L3, STX6, ZNF430, SLC38A6, DBN1, SLC35F2, AFAP1L2, SGCE, SGTB, HEY1, CHD9, TWSG1, DENND4A, MCM9, ATP6AP2, MMP16, PLSCR4, FAM114A1, NET1, NLRP3, OGN, SESN3, PLS3, MNS1, SLC66A3, CMTM6, RFLNB, PRPS2, CYSLTR1, FZD4, RBMS1, IFT52, RPS6KC1, CCDC18, RCVRN, CSNK1G3, NRP1, ANXA1, PTPRZ1, SCN11A, C1QTNF7, BST1, CDH6, NUPR1, PABPC4L, SUPT3H, HNMT, MCUB, RTN1, ITPR2, APLF, ANXA5, CCDC102B, ARHGDIB, FOXP1, BDH2, ZWILCH, LOX, STK38, CAPN6, TRMT5, GLIPR2, ZNF701, ARPC5, ARL4A, GPR141, AKR1C3, SLTM, PDE1A, SMIM14, BNIP3L, FAT2, PABPC5, SENP6, RNF170, C9, SH2D4A, SPRED1, ARFIP1, FRMD4B, PDCD4, DCP2, TRAF3IP2, TBL1XR1, DGKE, ZNF525, PCSK5, ASPA, OMD, WDFY1, MYB, PTPRA, GLYAT, IPCEF1, MEOX2, A4GNT, TMEM87A, FAM171B, ZNF727, CEP162, SASH1, YTHDC1, ZFYVE16, CPQ, SSPN

Column: Data_Sheet_1.XLSX-genes_in_pink_module-pink
Caption: 1, discovering 26 gene modules (Figure 1A, genes in each module were listed in **Supplementary-Data-Sheets.Xlsx**)  Click here for additional data file
Genes (455): IL31RA, CHST6, FSIP1, IER3, CSPG4, CHRNA3, DOP1A, ATF7IP2, SMARCC1, MXRA5, CDK8, COL9A2, FN1, EHBP1L1, HYAL4, SEMA4A, UBAC2, CARMIL1, CPEB1, PLEKHA4, P3H3, CHRNA1, FGF1, HSPA2, PANX2, C14orf132, GALNT13, COPA, DKK2, SERPINE2, TNFRSF10C, PUS1, FBXO38, THBS4, LAMC3, SEZ6L, HDAC9, PIK3IP1, DHX8, CD226, RIPOR2, INTS2, PXYLP1, MCF2L2, COL12A1, KIF4B, MICALL2, DAPK3, KIAA1614, RBM44, MAP2, SMCHD1, EIF2AK3, SERPINE1, CCN4, LYPD1, TNFRSF25, SDCCAG8, PTPN11, ENO2, FAM43B, CASQ1, NAP1L3, SEMA3D, CST2, GPA33, SCRN1, MSS51, RASEF, MAFK, NPFFR2, DMRTA2, ENC1, MC1R, CCNO, ZNF827, TINAG, RHCG, CHPF2, KIF1A, RAB13, HMGXB3, STAMBPL1, FAM177A1, NPPB, LGI2, RUSC2, MMP23B, NEU3, SPN, PTPN21, UPK3B, ZFYVE27, HDGFL3, NTNG2, TNNT1, PALM3, TPD52L1, BMP8B, NLRP6, AZIN1, TNFRSF11B, MICAL2, GSDMB, GRIA3, TBC1D2, SAMD12, CHST11, RAB11FIP3, CDC42EP3, ZNF365, FHDC1, DGKD, SAMD4A, BMP8A, STX1B, EXOC6B, DLG1, TMEM130, MAPK15, SHB, KLHDC8A, NPAS1, CERS1, COL4A1, GLIS1, PALM2AKAP2, CSMD2, TPBGL, PXDN, COL19A1, CYB5R3, FSTL3, QPCT, DIAPH3, ATP1A4, ACOT12, KATNIP, IFITM10, SYTL5, SVIL, MBOAT7, SBNO2, MYL1, LTBP2, CTIF, ANKRD34C, FAM163B, GPR173, NDC80, GPR27, TNC, ZBBX, STK17A, P3H2, PTPRH, SARM1, OGDHL, MINAR1, BMAL2, C1orf21, ANKLE1, GALNT2, SLC4A8, ATP8B1, PPP1R36, TNFRSF12A, AP3M2, ALMS1, GAB2, IMPG2, SOCS2, SLC14A2, ST3GAL6, ERC2, CRACD, NRG1, ADAM21, DMC1, SH3RF1, PTPRM, SMC6, CLU, CD40LG, TTC9, SPIRE1, GDF6, BRAF, VGLL2, HBB, INHBA, TRIM44, XG, UCK2, CASP3, PLEKHO1, CACNA2D1, GEM, SLC16A9, JAK2, SYNPO, MXRA7, BRIP1, SFRP4, CD101, GADD45A, COMP, PDLIM7, BACH1, KLRD1, PDE4C, SLFN14, MON1B, AKR7L, SYTL1, LRTM3, HTR4, SYNJ2, USP6NL, XKRX, KIF13A, F2R, PRSS23, SYT12, XPR1, RASL11B, UNC80, MYOZ3, FJX1, ACER2, IQCE, CYSTM1, FHL1, ZNF536, SLC44A5, ABCC3, TEX29, WDR49, SP100, HEPH, PLCE1, NLRP7, EIF3A, FHOD1, COLQ, HBEGF, HYDIN, RSPO2, PCDHA9, MYL12A, S1PR5, PHF21B, AIFM2, NRCAM, SHISA2, SLC6A6, PUM3, FGF13, ARID5A, ERICH1, RANBP17, ST3GAL4, USP46, DENND3, DDR1, TTC8, KIF7, METTL22, DLGAP1, KCNS1, TSPAN5, TBC1D8, SPAM1, GDNF, PCDHA10, CNN1, ILDR2, RYR3, EPOP, CACNB1, STS, GRB10, POC5, SNCA, LIPN, WRN, SCGB3A2, PDLIM4, DHCR24, FAM133A, SLK, MID1, SPINK1, KIFAP3, ZSWIM4, PHTF1, PHLDA1, DOK5, CCND1, EXT1, SULF2, ANKRD1, PDE8B, COLGALT2, PENK, MYEF2, DDAH1, CPNE7, SPATA6L, CRISPLD1, ASB18, SLC17A5, CFAP251, RGS11, INPP5F, SLCO1B3, ASCC2, ENTREP2, PRG4, PITX1, IFT54, DIO2, SCG5, YWHAQ, CHD5, SLCO1B1, DOK7, CSNK2A3, POSTN, PCDHAC2, ACTA1, SERPINB8, CTNND2, NPPA, TMEM229A, BDNF, DCLK2, SLC9D1, ATP1B4, VENTX, PROS1, BMP6, TIAM2, TMEM200A, ZBTB7C, IL13RA2, SLC1A4, ABTB2, PARP8, ETV1, CFAP58, GRAMD1A, F2RL1, ARHGAP24, MYO3B, IL36R, USP11, DCBLD2, SLITRK4, ARHGAP42, UBE2H, IL1RAP, LRRC1, ARRDC5, STK38L, CEP170B, MCAM, UNC5B, REC8, INPP4B, RTTN, ITGA3, MTURN, ETV4, CREG2, NT5C2, RTN4, BBIP1, RGS4, XPO6, CLEC4E, BGN, BTBD19, CRIM1, UNC13A, PTPN1, RRAS2, OTUD7B, AEBP1, COL22A1, C11orf24, OTUD5, SLMAP, TPR, POLH, GOLIM4, TEAD3, ATXN1L, ADAM19, ACE2, NEIL3, RAPGEF6, NRXN2, STMN1, ANKIB1, LETMD1, COL18A1, GPR68, CALU, DHRS9, CCN2, NEB, NEURL1, FAM180A, ARHGAP1, C5orf46, CTHRC1, TGFB2, WDR1, SOX8, ANKDD1B, MRAS, NCR3LG1, ARMC9, AGTRAP, MAGI1, HERC4, UBR1, NXPH4, RAB11FIP5, CUX2, ADAMTSL5, SRPX2, MFGE8, CA3, TTLL7, CCNA1, ZBTB47, ZSCAN20, HSPA4, ARSL, BRINP1, ATP13A3, TGM2, F2RL2, RNF217, CALCA, SEMA5B, HAVCR1, PLPP4, KCNC4, WEE1, OLR1, SPECC1L, KANSL1L

Column: Data_Sheet_1.XLSX-genes_in_turquoise_module-turquoise
Caption: 1, discovering 26 gene modules (Figure 1A, genes in each module were listed in **Supplementary-Data-Sheets.Xlsx**)  Click here for additional data file
Genes (1471): SYT17, IL16, SYDE1, EML3, SPRY2, ADAMTS18, HTR2A, CLEC1A, SAXO1, LOXL1, TXK, LMOD1, EMILIN1, IKBIP, MTHFD1L, TENM4, VWA1, SIRPA, H6PD, PSTPIP1, SULT1C4, AKR1C2, PODNL1, DDB2, ADAM17, FGD5, POGLUT3, RADIL, COL5A3, PDIA2, NAALADL2, TPM3, TBC1D9B, PIGL, IFFO1, RGS17, ARHGEF1, RPL3, TTC39C, SLA, IQGAP1, JAM3, TRIM25, LRRC4C, PLPPR1, CDH11, CDH19, UCMA, TRAF1, PYGL, RTL3, PLPPR2, NCBP3, HDAC7, BTLA, PTPRR, ADCY1, PARP15, COL8A2, SLC6A7, RNF146, NPDC1, PCDHA5, ST6GAL2, PDIA5, PPP1R18, PCDHA6, CRIP1, PROSER2, ARHGAP4, BTG1, ANGPTL1, GRIN2D, MT2A, MKX, ACTB, ADGRA2, PAPPA2, ANKRD24, PANK3, MYO5A, TNFAIP2, ITGA11, GALNT5, MTMR11, TMEM204, SERPINA3, MRC2, CPZ, TINCR, BEST1, FBLN5, DPYSL3, SNAI2, ZNF385D, TRPS1, DNMT3A, FBXO9, C11orf96, ADAMTS12, SETD7, DIPK2A, CSRNP3, TWIST2, ARFGEF3, GPRASP1, GLI2, MYO1D, HIC2, OGFRL1, NYNRIN, IFNA5, TMEM44, RARRES2, TRPM6, LAMB1, ADAR, TRPM2, RND3, PPP2R2B, PLPP1, LURAP1L, PLXNC1, COL4A3, GPR176, PRKAB1, CCL16, DENND1C, B3GNT9, TRIM22, SELENOM, RCC2, SCG2, OLFM1, SLC44A1, PTPN18, TSPYL2, MATN2, EMP1, GATAD2A, ANKDD1A, SUMF1, SUSD2, RIMS2, TRAF3, WASF1, KIAA1549L, LDOC1, TMEM119, SLC25A2, ZNF623, MGAT5B, SLFN12L, MINK1, SYNE3, SARDH, PTMS, ZNF521, RIPK1, CYP2U1, CHD3, CENPW, LEFTY2, ADRA2A, POGK, PIK3R5, NLGN4X, SLC4A2, DNAH5, CHRDL1, CROCC, MSTN, LOXL2, VSTM4, PIWIL4, KCND1, FAM13C, IRAK4, MPZL1, TNRC18, WDR90, GOLGA7B, IGFBP6, LIMA1, NUDT5, LRIG3, SLC2A10, MUSK, CABLES1, CACNG8, DPEP1, BMP1, ANKRD13D, SH3GL1, ACTN4, SNX30, VAT1, ITGA1, IL7R, BRD3OS, SPP1, TAGLN, NPNT, IL17RA, SSTR2, DACT1, SLC8B1, CHST14, CDC42EP5, SLC23A2, MAST1, C1RL, WSB1, GDF15, FOXC1, RBM6, PLCB2, GLB1L, CRABP2, CHRNE, AGMO, TACSTD2, NSMF, PNN, RIN2, SFRP5, ARHGEF40, SCUBE2, KAZN, RYR1, ADAMTS10, PHYKPL, MEOX1, PCDHB12, ALB, ESM1, VGLL3, MFAP4, G6PD, FAT4, FRZB, SH3BGRL3, TP53, SGSM2, PHETA2, RGL3, SHROOM3, TM7SF3, EFS, ACHE, SPRY1, ATP1B3, CEBPD, FAM229A, CD79A, MAN1A1, ANKS1B, ABHD2, ARC, AGPAT5, MARVELD1, HEXA, CILP, TUBGCP6, IL13RA1, XYLB, IGFBP3, DKK3, NFKBIZ, COL16A1, ACTG1, HPS4, ITPRIPL2, RECK, NDST2, MCTP1, PANX1, STON2, THEM5, SRC, LMOD2, LAMC1, MYC, INTS6L, SPON1, PCDHA8, COL6A1, PLCB3, C2orf72, SPTBN1, CPXM2, CSRNP1, WDR81, KLHL4, CES4A, MATN3, LUZP2, EEF1AKMT3, SLC26A11, GRAMD2A, PRKAR2B, KLHL42, SYT14, DNAJC5B, CEACAM4, AMPD2, APOD, FBN1, SNAP25, RPS6KA6, PODN, ITGBL1, ITGB4, PCDHA7, SNTB1, CNOT12, PCED1A, SFI1, TRIM38, KIF3B, HOXD9, LOC728392, STAT5A, CSF1, NMUR1, TSC22D3, CSAD, SLC39A11, PKD1, EPB41L1, SERPINF1, DEPTOR, PTGIS, ARHGDIG, ARSJ, KERA, BEGAIN, MFAP2, NOTCH2, SMARCD2, SHROOM1, EHMT2, VIM, SHROOM4, SHANK1, CYS1, TMEM225B, TMEM200B, SRD5A1, ATP1B2, ARHGAP39, LAMA1, LPAR2, TFPI, MOB3C, ARHGEF28, CDAN1, SH3BP2, HCLS1, PEAK3, CTSF, SLC35H1, ASCC3, IFITM3, COL6A2, NBPF15, PRICKLE2, HEYL, XPC, TYRO3, ATP8B2, S100A6, FMNL1, INPP5D, MAPK13, PLEKHH2, SPTBN2, COL1A1, FLT4, SERPINH1, INPP4A, EPHB2, SCRG1, ZNF251, EBF3, ALDH1A3, CHIC2, LMO4, CSRP1, HRNR, TRIB1, RASA3, SMN1, RAP2A, COL4A4, MED22, OSCAR, MAMDC2, CTTN, PCNX2, KCND2, NUAK1, PRCD, FKBP10, C12orf75, PLXDC2, NNMT, TM6SF2, GPR150, RNF213, CHST4, ANO1, KCNIP3, LMF1, SIDT2, PLXNB3, GSDMD, FAM180B, KIF21B, DENND6B, ANKRD10, TEP1, FCRL1, CALHM2, DPYSL2, FAT3, SCART1, SAMD11, EGR2, ZNF469, ZFYVE28, PLXNB2, NAV1, CFAP44, MSRB3, RELL1, RERG, NTRK2, CACNA1B, SMIM3, CLSTN3, PRAG1, CDHR4, AGAP3, PCDHA2, CCDC88B, NBPF1, NRK, MAP3K3, TBC1D16, LHFPL6, MAP3K8, TFAP2A, MT1M, OSBPL2, EYA2, MCM6, TNFRSF14, MRAP2, MYH3, MAP1A, CNTNAP1, SSBP2, CYTIP, ALPK1, CEP68, EHMT1, ZC3H12D, PRELP, RANBP3L, ETNK2, LRGUK, PLAT, AGAP6, TTLL3, CUL9, ZNF423, THBS3, ERBIN, FGFR2, CPE, ARF3, MYH10, SLIT3, CDH7, POU6F1, TIMP2, TBC1D2B, ANKRD45, CNTLN, STRC, ZNF783, CACHD1, PRRX1, FOXC2, PTGIR, STARD13, TCIRG1, HDAC10, RNF112, POLR3H, EDN1, VASH1, SLFN12, TAOK3, EBF1, SMAD7, GPR153, BMP4, KNTC1, RFFL, CEP152, FAAP24, NFRKB, ZNF821, TTF2, GAP43, MCL1, CHST3, SH3BP5, PABPC1L, NR3C1, MTMR3, SNX33, LRP6, PREX1, GDF10, SLC1A5, ANKRD36, PRKCD, KIRREL1, ADAMTSL2, SNCAIP, TSPAN10, RCL1, SLC36A1, TMEM145, HPS3, SH3TC1, NBEAL2, ARHGEF26, KIAA0513, CP, CIB2, SLC25A43, ITIH5, SLC41A2, ZNF500, ROR2, TNS2, PLD2, EHBP1, TXNIP, PLA2R1, PRMT2, COL8A1, AKR1C1, ADCY2, SPATA18, TOP6BL, ADCY3, JMJD1C, NEK6, SLFN13, FOXP2, ZNF730, ADCY7, FARP2, PDGFRB, C3orf80, FZD8, CCSAP, MID2, APBB3, ADGRB2, CNN3, SSC5D, PNMA8B, ZNF385A, IMPDH1, EPHB6, SMG9, KCNE4, KIAA1755, A2M, TK2, HTR7, PCBP3, STARD9, CFAP300, ADAM22, PREX2, CHSY3, TGFBR1, GALNT10, FAM193B, ARHGEF18, GLI1, CLMP, ADPGK, LHFPL2, CCDC57, ARGLU1, CD163, MYOZ1, STON1, CASS4, TYK2, LRRC70, ITGA9, ACKR2, ADAMTS17, DUOXA1, RPH3AL, CHD1L, HLA-E, ABCA6, GOLGA3, PHF19, TLL1, PIEZO2, SLIT2, ABCD4, CRTAC1, STEAP1, ENDOD1, LOXL3, ANGPTL2, CYLD, EXOC3L4, DGKI, SLC5A12, AGRN, DNAH1, PCDH10, PRDM5, SHPK, STAC3, LMNTD2, PCDHA4, CAPG, GAK, EDA2R, CRTAP, BASP1, CCDC50, NTRK1, NEK3, DDR2, ANOS1, FGFBP3, PDGFA, ZNF618, P4HA3, COL6A3, TCF7L1, C5, CFAP92, VWF, CARD9, GAS1, HAPLN1, COLGALT1, NXF3, MYO15B, RCN3, SOCS1, RAD51D, KCTD15, SERPING1, CACNB3, RSPO3, RHOBTB1, SPATA6, VCAN, PCK2, DNAJC1, KALRN, SYNPO2, PLVAP, MORC4, KIF13B, MEI1, UNKL, DYNC1LI2, MYH11, ACTG2, LY75, CDR2, IGFN1, HERPUD2, SHFL, PTGER1, DZIP1L, CMKLR1, ANKRD36B, ZNF598, LRRK1, SCARA5, FAM171A1, FCHSD1, APBA2, CHTF18, GSN, AXIN2, KEL, ARHGAP6, BLTP3B, TBXAS1, CYBC1, ASIC2, SMG6, PTN, CDKN1A, AKAP8, DSEL, NALF1, EVL, TGFB3, TRPV1, AICDA, ZNF703, ODF2, CHSY1, DMXL2, FXYD5, SLC26A1, ORAI2, DOC2B, UNC5C, RBM3, ISL2, AFF2, BTG2, SLC9A9, RHBDF1, CYB561A3, NDST1, GLT8D2, APBB2, COL25A1, CARS1, ARHGAP33, VILL, TBC1D10A, SAXO4, COL11A1, SGSH, SPOCK1, TEX12, ARRDC2, TRIM14, IHO1, C1orf198, NIBAN2, SLC71A2, ATG7, SNX29, PDE3B, ISLR, S100A3, ATP10D, FZD2, STIMATE, SNED1, NCKIPSD, LTB4R, SERTAD4, LGI1, PIEZO1, STAT2, TMEM91, LPAR1, IL11, TP63, PRUNE2, PTK2B, SAMD9L, MEGF10, TMEM59L, JHY, P2RX1, PRKD1, TULP3, LTBP1, PLXND1, ECM1, PRKG1, CACNA1S, HMCN2, TLE1, EVC, CXCL12, EVC2, THSD7A, VDR, FCRL5, SPIDR, PEAR1, ACLY, HAPLN3, CNBD1, PLB1, SLC25A33, VAX2, STK32B, HAAO, ANKRD22, ERMN, LRP10, C21orf91, PPFIBP2, RFPL4A, PAPLN, MEIS3, AHCYL2, CUBN, RALBP1, ALCAM, TMEM255B, KSR1, EPHA4, CYP27C1, MMP19, ATF6B, FYN, GDPD5, LUC7L3, ARHGAP45, CCDC3, SLC3A2, KLHL6, MYO9B, TTC7A, WBP1L, GPC6, CPT1C, INMT, FAM124B, ZNF846, LHX6, SDC3, IKBKE, GXYLT2, RAB3IL1, FAP, TP53BP2, KLC1, LGALS4, TAF7L, SLN, AEN, IGFBP5, SAMD5, LRP11, SACS, UBAP1L, ENOX2, LOXL4, MFAP5, SPHK1, FSCN1, ASPRV1, XPNPEP2, MTMR8, ARPC1B, P3H1, DCHS1, TMEM263, PTPRD, GON4L, PTCHD4, BEND6, MAN2A1, ADAMTS3, CEP164, IDUA, DLG5, DLG4, PKD1L3, SHKBP1, LDLRAD3, ARHGAP11A, GRIA1, RFTN2, P4HA2, SPECC1, MYO15A, TMEM43, ANTXR1, BNC2, IFT140, PRRT2, ZNF300, ZSWIM5, RAB34, NDE1, SLC16A2, UAP1L1, PDE5A, PSD, TPM4, CCDC80, EML4, SMC5, VWA5A, ANO3, MYLK, IFITM2, SPARC, DOCK1, NKD1, CNTRL, TSHZ2, CERCAM, AKT3, COL15A1, PDZRN4, ZNF83, GOLGA6L4, TNFAIP3, MALRD1, PROSER3, CCN1, RIMKLB, SLC75A1, IL4R, PDGFD, LRP5, GASK1A, ZCCHC18, OLFML1, TMEM131L, MMP28, LAD1, IKBKB, PID1, PHC1, NEK7, IP6K2, IL1R1, PTGDR, RTKN, MUC6, FAM111A, GIGYF1, RAB36, MME, SPRED3, ARHGAP21, SCARF2, TNFSF8, RAB31, ALOX5, ACTA2, HHIPL1, RPRM, C1orf216, XAF1, VOPP1, ERV3-1, CORO2A, ZEB2, NOX4, ZSWIM8, CAPN5, GNG12, ANKRD35, RNFT2, GLIS3, CASTOR1, FBXO17, CLIP3, TASP1, KCNS2, C8orf58, ZNRF2, THBS2, DEF6, PLEKHG5, IL18, CHAC1, C1QTNF1, LASP1, CCNG2, C3orf70, NRP2, TLR6, RABL2B, FARP1, FCGBP, YEATS2, PRRX2, ARMH1, DZIP1, PCDHB6, KIDINS220, SIGMAR1, BRSK1, ABHD14B, PLCG1, CALD1, RTKN2, GAREM2, NRF1, AFAP1, IGF1, AMDHD2, SIX1, NEMP2, ITFG2, RFTN1, FMNL3, FBLN2, CD44, PHLDB1, NFATC4, CYBRD1, DTX4, SGIP1, DCUN1D3, ATP9A, DAPK1, CARD6, ANKS6, ATG16L2, AOC3, SWAP70, ZNF704, LIMK2, RHOBTB3, SPI1, ZDHHC1, PTPRN2, MRGPRF, CCDC170, LRP1, PTK7, FTL, AK5, LRRK2, GRIN2B, PNMA2, WWP2, ENPP2, EXOC3L2, C1QTNF2, DEPP1, STK4, NFKBIA, GPBAR1, LMX1B, NEK8, TRIM56, ATP7B, UBA7, HMGN5, CDH15, MYH9, FAM107B, SLC24A3, PCDHA13, SFXN3, UACA, CIITA, FREM1, ASPN, FLRT2, CHRD, FOXL1, TCF20, RUSF1, FMOD, RRBP1, OLFML2B, NOD1, JCAD, IGFBP2, ADAMTSL1, SOX2, LRRC59, PCDHAC1, MAP3K7CL, RABL2A, CYP26B1, LAMP5, FLNA, KCNMA1, TTC39B, C1S, BICC1, MT1A, ARHGAP22, MXD3, ITGB5, MDFI, A3GALT2, PRR16, AP5Z1, GNA14, CEP15, AKNA, LYN, OPRL1, ZNF333, TPH1, ANG, PDGFRA, BBOX1, NGEF, MUC1, WDR91, STAB1, FIBCD1, CLSTN2, FUT4, ADAMTS2, SULF1, ATL3, COL20A1, TMT1A, SYT11, ANGPTL4, DCDC2B, ZNF608, PTPN13, NLGN3, CLK2, MCM7, C2CD2, NADK, NRXN3, AMPH, NXNL2, SPARCL1, ADAMTSL3, C19orf44, MAP3K12, IRAG1, PTPRS, COL3A1, EFNA2, PRKAG3, RNASE4, ITGA8, C1QTNF3, CPNE1, MZF1, CDO1, PCSK7, PRIMA1, NAGLU, PKD2, SMOC2, MSN, TET3, WHRN, COL1A2, ARAP2, ZNF335, ERRFI1, PLEKHA6, ELAPOR1, ADAM33, ROBO1, CDC42SE1, UCHL1, PFKL, NADSYN1, CALCRL, STX2, EBF2, GPR161, CCDC171, DTX2, NHS, MYO1E, CNTN4, GRM5, PRAM1, H2AJ, ZNF580, COL4A2, NELL2, TNMD, CAVIN1, ART4, TNFRSF1A, STAT5B, COL5A1, FERMT3, LAMA2, DENND1A, RBMS3, OSBPL5, KCNMB1, ITPKC, CHST8, SMAP2, SYTL2, CIT, ZMYND8, CDKN2A, RNF135, ANKRD6, EEF1A1, FAM117B, AP1G2, SPSB1, TRAF5, VASN, SCARA3, CYP27A1, SVEP1, MEGF6, KIAA0930, NGFR, STAT6, CACNA1A, MYL6, MAPK10, ALOX15B, PDZD4, NIN, SETBP1, AXL, RAB3C, COL4A5, PURG, SOWAHC, FMN1, FKBP11, PXDC1, ATP10A, MICAL1, AJUBA, SPIN4, SPON2, ITGA10, TMEM248, CFAP91, DNM1, EPS8, BAMBI, AK8, TPX2, LMCD1, MMP2, SLC38A10, CNR1, CEP126, TSNARE1, TMEM132E, SMURF1, ABCA10, SMO, NUMA1, TTC31, CCNL2, RTEL1, SNTB2, KHNYN, SERPINB2, CLDN15, RASA4B, MOXD1, SEZ6, TRO, DDIT4, ACTN1, TRANK1, ETV5, GINS2, DAAM2, SLC12A9, SERINC5, PAK1, IRF3, OSBPL7, KDM5C, IL17D, UBE2Q2, LTBR, MXRA8, BACE2, SOD3, RHPN1, IFT43, ERP27, IQCN, GGT1, MGAT3, GLYATL2, NUDT11, ANKMY1, SELP, KIRREL3, HCN3, PTEN, PRR5, JAG1, OXER1, ADAM12, CRHR1, THY1, CYFIP1, WBP2NL, ZNF311, ACAN, PPM1M, FGD2, HUNK, STMN3, GGT5, SHC1, TBX19, PTPN9, RAI14, RARG, NAIP, STK36, CCDC74A, ID4, KLHL14, ABHD15, ACKR1, NLRP1, TIPE3, PICALM, TSKS, TRIOBP, BOC, FIBIN, PASK, NUGGC, RAB3D, PLEKHG4, CDYL2, CYTH3, DGKA, DPYD, GPX8, TIMP1, TNS3, GAS7, MTCL3, TRERF1, ASS1, DIXDC1, DSE, MYO1B, ZNF641, CC2D2A, EXD3, TPBG, DOCK11, TXNDC5, GADD45B, AMOTL1, LRRFIP1, CILP2, TKT, SHOX2, CDA, TGFB1I1, GRIN2C, BDKRB2, C1R, B3GALNT2, POFUT3, ANGPTL6, PALM, HDAC8, MERTK, CST3, EPB41L3, SCT, NTAN1, ROBO3, ELN, GREM1, DGKQ, IGFBP7, SIGLEC1, ZNF276, COL14A1, MR1, AHNAK, STXBP2, SSH3, RBM5, LRRC15, POFUT4, CHST15, NTN4, PCED1B, ARSA, MVP, PIGG, VSIG10L, ITPR1, MEX3D, MAFB, CELSR3, AHNAK2, FBLN1, KIF3C, SOX13, ZCCHC24, CRLF1, PTPRN, OMP, PCOLCE, SAMHD1, KATNAL1, BAHCC1, PCDHB11, CDC50B, ZEB1, WDFY4, SLC38A2, LYST, KCNS3, LENG8, STIM1, FAM20C, IQSEC2, LZTR1, TCF3, OAF, H1-3, C2, ZNF514, GOLGA8T, TLCD2, SV2A, TGOLN2, CPT1A, NOX5, LPIN3, COL5A2, CDC25B, MATN4, VWCE, NTM, DOK4, GADD45G, IQGAP2, MAN2B2, TYMS, SORBS3, EFEMP1, MICAL2, ELOVL6, C17orf107, MMP14, CAMKK2, NCS1, EXT2, NSD1, RAB5C, CAP1, HILPDA, ASGR2, DUOX1, CA5B, PLAC9, GHDC, KLF5, NCAPD2, WDR43

Column: Data_Sheet_1.XLSX-genes_in_other_modules-blue
Caption: 1, discovering 26 gene modules (Figure 1A, genes in each module were listed in **Supplementary-Data-Sheets.Xlsx**)  Click here for additional data file
Genes (1214): AK1, PHKG1, KLHL7, TTC36, LDHD, FDFT1, ATP6V1D, PLA2G12B, DPF3, AMIGO1, ATP2A2, SSU72, PLD1, MTFMT, LRRC7, PTER, BLVRB, TEF, GRIK5, WRAP53, LRRC10, RGS9BP, ENTPD6, BOLA1, CS, CD300LG, SDR9C7, NAPRT, LINGO4, HHATL, AVPI1, CAGE1, WDR62, CRY2, UCKL1, TYW2, FATE1, CHST9, RPP21, C6orf136, ROS1, SRL, NARF, MRPS18C, NLGN1, TONSL, MPP1, BCHE, FANCF, UQCRC2, STARD10, GPR157, SLC67A1, SLC9A6, MYLK2, ADCYAP1R1, KPTN, SYCP2L, COX4I1, GEMIN7, CATSPER3, GSTM4, PECR, SSTR1, GPHRA, ZNF48, MEX3B, PFKFB2, MLX, MZT2A, AKAP1, SHISA8, AVPR2, APOBEC2, SLC25A26, CDCA7L, RP1L1, ITGA6, PRKAR2A, MALSU1, ADA, ALDH6A1, CPO, TMTC4, MMP15, PTDSS2, C2CD4B, NR1D2, NDUFV1, CAMSAP3, ANKRD9, DDX28, SERPINB6, OSBPL1A, ZNF77, AMT, PET117, TCEA3, ADGRD1, SCGB1D2, TTC4, IARS2, TNFAIP8, GNMT, E2F5, HCFC1R1, FBXO40, MPC1, PATL2, CPVL, PLA2G2C, NDUFB10, TIGD2, PIGS, MYLK4, STRADB, ACSS2, MAD2L1BP, CIAO2A, RNF207, TMEM121B, KLHDC9, DLK1, ATP1A3, CKB, MPV17L, SCAND3, GATB, SUCLA2, SLC27A5, TXNL4B, GRPEL1, ZNF174, ROPN1B, CCDC28B, SNAPC1, VWC2, TOGARAM2, WBP2, ACOT6, HSD17B4, PLLP, FAF1, COQ8A, MID1IP1, FSHR, FGF11, HMGCL, WSCD1, EXPH5, SOD2, DPAGT1, TMEM179B, DNAJC28, MED9, TWF2, MRPL57, HSD17B7, MSRB1, MED25, FABP6, APPL1, FSD2, SACK1F, FXYD4, DHCR7, COQ2, KRT10, CDKN3, ZNF843, CPAMD8, PCARE, SFXN4, YIPF7, RASGRP3, PGM1, GCHFR, ACOX2, TSEN2, ACY1, GSDMC, TPRN, SNU13, RORC, MRPL2, EMC8, ZNF366, C6orf52, TMEM41B, EGLN1, EPHX2, PTPRU, MEI4, MECR, RET, TMEM198, EMILIN2, ACAA2, KLHDC3, TIMM10B, PPP1R27, IFRD2, TMEM53, KLHL21, RABGGTA, SLC15A2, ALS2CL, CFAP77, PFDN1, HS6ST3, GLTPD2, SPINDOC, PTP4A3, CEP20, DLST, CD320, PRPF4, LEKR1, THOC5, SELENBP1, NAXE, FZD9, OPA3, TST, LIAT1, STPG2, AMHR2, MAP7D2, SYT13, LSM12, KRT8, ADCK1, CHPT1, TMEM38A, EPN3, SPOCK2, NBAS, GRPEL2, MARVELD2, BCL6B, GLRX5, LZTS3, ASAH2, EHF, NFS1, DNAJA3, ITGB1BP2, TTYH2, SPATA25, SGPP2, DBT, PRDX2, QNG1, RPP14, PGP, FBXO6, PABIR1, SPSB2, DGAT1, CA4, OR51E2, PRORP, TUBB4B, DUSP3, CITED4, NALF2, NHERF2, SMTN, RBP1, TNFRSF13C, GFM2, UPB1, LRR1, PARP1, C22orf39, FEN1, EXOSC7, REEP2, C1orf105, UQCRC1, SKIDA1, PGBD2, CRIP3, SSR3, CAMK2A, CNTNAP3B, MYBPC3, ATP23, AIG1, SLC4A3, EIF2B3, FH, GYS1, CASKIN1, KBTBD8, IDO1, KLHL32, TRMO, COX5A, AQP4, ATP5MC1, HPCAL1, WNT5A, IFT27, SNRPD3, PSTK, RCOR2, CDKN2AIP, GCAT, TRMU, FRMPD1, GTF3A, G3BP1, TRIM16, THOC3, FAM78A, DNAJC19, QPRT, NXT1, ZNF491, TFEB, MTG2, MRPS18A, TIMMDC1, CCNJL, ME3, PGAM2, C11orf71, GPHRB, APEX2, IMPA2, PRODH, MPND, COQ9, DBNDD2, RITA1, TSPAN19, ZNF93, FKBP4, VIPR1, FAM219B, FAM234A, CHMP7, BCAN, KIF22, TKTL1, RFESD, PARD6B, SNF8, IDH3B, TESC, RPUSD3, COMMD7, COX6A2, EAF2, SAMD10, LDAF1, TRAK1, CYP4V2, COQ3, COQ6, CARS2, ESAM, HIBADH, TARS1, C6orf89, ALG3, RMND1, MRPL16, TSPYL1, CTU2, RIPPLY2, AGK, INTS9, HLA-DQA2, SLC2A12, EML1, TMEM178B, PLEKHF2, CA11, MAP7D1, MRM3, RRAGD, SLC25A46, TIMM8B, TCP10L, FITM2, PEX7, ANKRD7, BEX4, NDUFAF1, PPP1R11, SLC27A6, NHLH1, FBXL5, SIRT4, PRDX6, SMYD1, DDTL, TOM1L1, CDK20, H2AC21, MEPCE, FAM81A, CCL24, MYL3, ABCB6, CATSPERE, MISFA, CBY3, PCBD1, RNASEH2A, STOML2, ADI1, B4GALT3, COMTD1, FTSJ3, GDE1, ATP6V1H, SYCE2, FAM162B, TSPAN12, CSRP2, TEAD4, ACAD9, ACP6, SUCLG1, DGLUCY, SDR42E1, MRS2, DLL1, CITED2, GOT1, PPM1K, PMVK, MDH2, KIF18B, UPK3A, TMEM150C, NIPAL3, DMAC1, AZGP1, SH2D3C, GSTK1, ZBTB18, CCNE1, RNF103-CHMP3, COL4A6, PEMT, CDH26, MIS18A, HDDC2, CLTRN, HINT3, RHAG, COX14, ZSCAN31, STARD7, ZNF367, MRPL21, ASB11, RAP1GAP2, CADM4, OCEL1, CAV3, GCSAML, MRPL11, PCGF6, CHRNA10, GDPD1, LDLR, POPDC1, GRB7, ISOC1, TRIM39, SLC2A5, CLDN5, GALK1, PRMT6, ACSL3, TMEM143, CYC1, PVR, CACNA2D3, GATA2, MACROD1, NKX2-5, PAIP1, BAALC, CDS1, LPAR5, NDUFAB1, ACBD5, OGDH, NDUFB9, LRRC10B, GATD3, SLC25A3, TNFRSF21, SS18L2, PAIP2B, TNF, TMEM178A, MDH1B, ABCD2, PDZRN3, HSDL1, MPP3, KY, SLC33A2, MTCH1, SOX15, ADHFE1, KDM4D, POLDIP2, EMG1, ATP5F1A, LCMT2, LANCL2, UBE2G1, CCDC85C, CDKN1C, MAPKAPK3, PLA2G3, SERTAD3, LRRC73, SMIM1, SAYSD1, EXO5, ACSF2, COL11A2, RHPN2, HMOX2, LRRC14B, COX18, MRPL58, SRRM4, N4BP3, TTC32, XRCC2, SETD9, MRPL4, ASB10, CXCL14, GABARAPL1, OPLAH, MRPL38, ACO1, CARD18, RAD23A, CYTH1, TRIM31, BCKDK, TMEM74B, ERFE, ARRDC1, AKAP3, IL20RA, BZW2, CLUH, ZC3HC1, ASB3, CDC25A, ALDH5A1, CACNA1G, HYAL1, CNNM4, ID1, CHADL, APOF, NTHL1, CLPX, NDUFS3, TRMT2B, YY1AP1, COPS3, PLD6, KCNIP2, MARK3, SERTM1, DDX39B, DUSP28, FIZ1, C9orf85, CALR3, NPPC, POMGNT2, TUBAL3, EXOSC5, BCKDHA, FARS2, CPSF4, BCL2L12, FAAH, ITPKA, PEX14, SLC2A11, SETD6, SLC35A4, CPT2, ATP5F1D, KAT2B, TMEM63C, TRAP1, THAP8, LARS2, UQCRFS1, KCNJ8, SLC68A1, FAM131B, PGBD4, CCRL2, ECSIT, EARS2, CTNNBIP1, PSENEN, CKM, SARS2, GAPDHS, CARNS1, MFSD11, GMPR, EMC9, HSPBP1, CEL, CPTP, TSFM, UQCC4, METAP1D, CATSPERZ, ULBP2, POLE4, SYPL2, MPI, MUL1, PGAP2, FAM185A, CRAT, NT5M, NARS2, CFAP161, FUNDC2, MIPEP, TNFRSF10A, PAQR9, PIP4K2C, MAD2L1, LARGE1, CYB5A, REPS2, F5, HPR, NRTN, PIGX, CLMB, CKMT2, SAMTOR, DESI1, ASB2, MACROD2, ALDOA, HEXIM2, POLR3B, H2AX, SLC48A1, PFN2, NMNAT1, NDUFA7, CD82, TSPOAP1, EID2, CSKMT, FAM220A, KCNN2, FTCDNL1, CHRNA4, TRNAU1AP, CCDC51, EIF3K, MRPS25, NDRG4, CNOT11, TMEM151B, NDUFB11, PPIF, NXN, DCTPP1, BEND5, GPSM2, FAM76A, SMG8, NUDT19, FAM149A, PSME2, GUCD1, C1orf56, UBE2T, CNN2, CCNB1, FBXO46, BATF2, NUDT8, OLFM4, FRRS1L, TUBA3E, PLRG1, GPI, ACOX1, H2AZ1, HIGD1B, HAPSTR1, PARD6A, SCNM1, DNAJC4, MRO, RDH14, CINP, ATP6V0E2, WNT5B, DYNLT4, TACO1, DPP6, RBBP7, ADORA1, ZNF416, UBXN10, SLC12A7, CIART, EPHB1, SLC2A4, PRNP, GLYR1, HSF4, ZCCHC3, LRSAM1, RNF187, LIN37, GUCY1B1, FLAD1, PXMP2, MRPL30, TOM1, DMAC2L, RNF157, SDHB, VDAC2, CPOX, MRPS27, AGPAT3, DCUN1D2, CALCOCO2, ZNF584, SMCO4, TAF8, PLPP7, TRIM68, SPR, AQP1, ZNF629, SLC27A4, PERP, C1orf115, GPD1L, ABCG1, ZNF784, OSGIN1, PCMT1, AAMDC, USP2, ZNF530, ARPC1A, MAL, AIFM1, SUGCT, GPT2, DEXI, DUSP2, LIPT2, TARS2, KIF11, ATP5F1B, MT3, WT1, IMMT, MIF4GD, NPY2R, SGSM1, HSD17B1, MSX1, AIF1L, HMGA1, CHCHD3, FEM1A, TGFA, ASF1B, RNASEH2C, NPTN, ASB8, C22orf23, MYZAP, VRK2, AACS, GRSF1, PCP2, DDO, MICU2, MEIG1, IDH2, SEC61G, ERAL1, MCUR1, TBL3, LAPTM4B, COMMD3-BMI1, MMACHC, BNIP1, NCBP2AS2, CD200R1, SLC25A12, TMEM134, BLM, RCSD1, SAT2, DOLPP1, CHRNA5, USP10, DLAT, KLKB1, CROT, IRF6, BPNT1, RCAN2, FAM53C, GGCT, NRM, ABHD10, MRPL46, TMEM25, SPAG7, ABCF3, ADPRH, LIN52, HS6ST1, BRI3, TUSC1, ENDOG, WNK3, VWA3A, LYSMD1, SYNDIG1, TMEM223, TMEM120A, CLP1, NHEJ1, TUSC3, PDCD2L, TMEM183A, FAM89A, PCTP, HAGHL, CATIP, MRPS30, BAK1, HSPB7, TENT5B, SLC26A9, OGFOD2, SUOX, NDUFAF6, HSD17B8, SIRT3, MRPS10, UBN1, CHCHD6, COL26A1, RAB3A, PACC1, IL17RC, DMAC2, KCNJ12, MAP4K2, TMC4, CXorf58, RPUSD2, HADHB, ABHD14A, NDUFS1, MAP1LC3A, DCAF11, IDH1, ZNF579, SDE2, KCNT1, KLK11, MFN1, ZNF839, KYAT1, ALAS1, LETM1, BCO2, FAM163A, SPATA17, CCDC34, FUT1, ART5, APLN, SLC29A2, TMEM141, FGF16, PPP2R3A, CENPV, CBX4, SCN1A, PPM1J, FGFR4, TEX2, CTH, MOG, EIF1AY, PLEKHH1, TTC39A, SIRT5, FHL2, CLIP4, DHODH, NTMT2, CUTC, GINS3, INKA2, TMUB1, FDXACB1, SLC29A1, OXA1L, FER1L6, OR6C70, GALNT16, ASIP, KMT5C, SDHD, AASS, TADA2B, PPP1R1A, ERCC2, TMEM177, LMAN2L, PARS2, AKTIP, BDH1, PGK1, SMIM5, SPTSSB, TMPRSS13, ARHGAP27, GNPAT, PIR, TMEM192, TMX4, OXSM, HARBI1, GPT, UFSP1, NPTX2, GTF3C5, CHCHD10, SDHA, MICALL1, KDM8, PSME1, WNT9B, RASGRP2, NDUFS2, DECR1, RAB5IF, MRPL37, RHBDL1, PRXL2A, H2BC5, ATP5MC3, CHRM2, NDUFS7, DIRAS1, TRAPPC5, FCN3, SLC44A3, TRIM54, BMP7, ADAD2, RCBTB1, GRB14, KBTBD13, CLIC3, TECR, TSPYL5, KCNJ11, PPP1R13B, PROB1, IDH3G, EBP, ATPAF2, NAA40, MYLK3, MPP2, CCDC148, MRPS12, NDUFA9, HES5, GNG7, XTBD1, TRIM63, CSTF2, ANKEF1, CUL4A, SIAE, IFNLR1, ASB16, CYB5D1, MTUS2, SACK1B, GIMAP5, ABR, ALPK2, PIGH, C7orf25, TLCD1, SBK2, INSYN1, TEAD2, MPV17L2, FAHD2A, SLC35A2, TAF13, CBX8, HAX1, FOXRED1, STRIP2, LYPLA1, BMPER, ACOT11, FUZ, RIBC1, GALNTL6, RPLP1, SH3RF2, FAABTP, ERG28, GALNT8, SPG7, VDAC1, MRPS2, SLC25A15, CHDH, PMPCB, EFNB3, KEAP1, COPS5, RAB40B, CMTM8, GDF9, TGFBR3L, HVCN1, ZNF554, BKGD, RSPH3, COQ8B, EIF4EBP1, SLC36A2, GDPGP1, PDIK1L, NUDT2, CNTNAP3, PFKM, PNPO, EMCN, CTF1, PTDSS1, ABCB8, LIPJ, SLC16A1, TOR4A, CA2, IFIT1, CFTR, NOAZFP, IRX4, UBE2M, VWA7, PCYOX1, KLHL40, SLC25A4, C1orf74, ZNF672, LPAR3, MTRFR, APEH, GCNT2, FNDC5, CD38, HMCES, CA14, CARNMT1, TPPP, BEX3, SLC37A4, ETNPPL, CDIP1, JAG2, EHHADH, FXYD6, MGAT4C, NCOA4, BBS12, PDHX, LMOD3, ABHD16A, NDUFA10, SLX9, IMMP2L, GOT2, COMMD9, SLC16A10, FAHD2B, MED18, PATJ, CD5L, SPX, NEU1, TXNDC15, TAF6L, DBP, TDRD1, RPS4Y1, SLC2A1, TMEM186, NNT, FASTKD5, DDN, RHOD, PPP1R3A, MYOM3, PAK6, NOTUM, PDHB, TMEM40, POLR1H, RNF114, ITGB6, ST6GALNAC2, LPCAT4, TBXA2R, H2BC21, GPIHBP1, GSTO2, ZDHHC13, SECTM1, ACO2, PEX11B, CYB561, DYNLL2, HDHD5, POLR1C, SUV39H1, TRPT1, TUBA8, H2AC25, AFG3L2, PHACTR3, SLC39A14, C1QTNF8, SNAPC3, ZNHIT2, SNX22, WNT6, EID2B, BCKDHB, ZNF835, C8orf76, PDK2, FAM43A, RGR, MYT1, MLF2, SURF1, UQCC1, PACSIN1, MT1X, ECI1, PHKG2, HSPA1A, CMPK2, TXNRD2, PHKA2, MRPL27, KCND3, PPIL1, MTLN, PPP1R3G, EPM2A, EVA1A, SPRYD4, PIM3, RTL8B, ANK1, NOC4L, GNPDA1, PYGM, CRLS1, SERP2, SCAMP2, MRPS23, DIPK1C, FDX1, ULK3, PLA2G4F, SHLD1
